Paper: PMC9282053
Gene lists read by software from the paper's tables and supplementary files (Rummagene). Names were converted to human gene symbols, whatever the organism studied; row order is not kept.

Column: medi-100-e24669-s004.docx-0-Green_clusters
Genes (20): AKT1 ANGPT1 APOL1 BTN3A1 BTN3A2 CD74 CHI3L1 CXCL6 FCGR2B FGL2 FLVCR1 HBB HERC5 HLA-DMA HLA-DQB1 HLA-DRA IDO1 IFI6 MPEG1 RIGI

Column: medi-100-e24669-s004.docx-0-Unnamed_1
Genes (14): IFIT1 IFIT2 IFIT3 IFIT5 ISG15 LAMP3 LY75 MEF2C MX1 NUB1 RPS6KA5 RSAD2 SERPING1 XAF1

Column: medi-100-e24669-s004.docx-0-Red_clusters
Genes (20): ADAM9 AGA ANXA1 ANXA2 ARG1 BATF CD24 CTSH DNASE1L1 EDN1 EPCAM FCER1G FOXC1 GAPDH GCH1 GYG1 HES1 HP IL15 IL18R1

Column: medi-100-e24669-s004.docx-0-Unnamed_3
Genes (19): ANXA3 IL1R2 IL33R JUN LGALS1 LILRA5 LTA4H MAFB MMP9 NFKBIA NFKBIZ NLRC4 PLAC8 PRNP PTX3 RAB32 S1PR1 STOM VNN1

Column: medi-100-e24669-s006.docx-0-Gene
Genes (8): AKT1 ANXA1 EDN1 FCGR2B IL15 JUN MMP9 S1PR1

Column: medi-100-e24669-s001.xlsx-0-4-Table_S1_The_list_of_significantly_altered_genes_in_neutrophils_from_septic_patients_at_D3-4_and_D6-8_post_sepsis_shock
Genes (126): ABTB3 ADGRE3 AKT1 ANGPT1 APOL1 APOL3 ARFIP1 ARRB1 ARRDC3 ATP2B1 BAZ2B BMF BTN3A1 BTN3A2 CASS4 CBFA2T3 CCDC146 CCR3 CD74 CDH2 CEP63 CHI3L1 CHST11 CLEC7A CMPK2 CSF1R CXCL6 CYB561 DTX4 DUSP6 ELAPOR1 EPHB1 ETV7 FAM174A FCGR2B FCMR FGL2 FLVCR1 FUNDC1 GBP4 GBP5 GNB4 GPX3 HBB HERC5 HEY1 HLA-DMA HLA-DQB1 HLA-DRA HOXA2 HSH2D HVCN1 IDO1 IFI6 IFIT1 IFIT2 IFIT3 IFIT5 ISG15 KIT LAMP3 LAP3 LPIN2 LRRC18 LY75 LYSMD2 MAP7 MEF2C MPEG1 MPZL2 MX1 MYO5C NHS NHSL2 NUB1 OGFRL1 P2RY10 PAQR7 PARP14 PCGF5 PDE4B PLAAT4 PLEKHO1 PPP1R12B PTTG2 RBM4B RIGI RNASE6 RPAP3 RPGR RPGRIP1 RPS6KA5 RSAD2 SCARF1 SDE2 SERPING1 SMCHD1 SP140 SPECC1 SPP1 SRGAP2C SSPN SULF2 SYNE2 TAF4 TGM3 TIGD3 TIMM23 TMEM123 TMEM268 TOPORS TP53INP2 TRANK1 TRIM56 TSPAN13 TTF1 TXNDC16 VPS37A VPS41 WDFY1 XAF1 ZCCHC2 ZNF33A ZNF652 ZSCAN16 ZSCAN18

Column: medi-100-e24669-s001.xlsx-11-15-SAGs_in_STEM_profiles_11_and_15
Genes (184): ACBD6 ACER3 ADAM9 AGA AGFG1 AIM2 AMPH ANAPC15 ANKRD55 ANOS1 ANXA1 ANXA2 ANXA3 ARG1 ARHGAP24 ARID5B ASPH ATP13A3 ATP9A BATF BCAT1 C3AR1 CAPG CARD6 CD163 CD177 CD24 CDK5RAP2 CDKN2C CHCHD7 CPNE5 CST7 CTSH CYP1B1 CYYR1 DAAM2 DACH1 DDAH2 DDIAS DNAAF1 DNASE1L1 ECHDC3 EDN1 EMILIN2 ENO1 EPCAM ETS2 EXOSC4 FASTKD3 FCER1G FKBP5 FLT3 FMC1 FOLR3 FOXC1 FOXQ1 FUT4 GADD45A GAPDH GAS7 GCH1 GJB6 GPAT4 GPR84 GRB10 GRPEL1 GSTM2 GYG1 H2AC8 HDDC3 HES1 HK3 HP HPGD HS3ST3B1 IARS2 IDNK IER3 IL15 IL18R1 IL18RAP IL1R2 IL33R IRAK3 ITGA7 JUN KCNE1 KCTD11 KDM5D KLF9 LAIR1 LDHA LGALS1 LILRA5 LONRF3 LTA4H MAFB MAOA MCEMP1 METTL9 MMP8 MMP9 MS4A6A MSMO1 MTHFD2 MTRR MYO10 NAIP NET1 NETO2 NFKBIA NFKBIZ NLRC4 NR2E1 NUDT19 OLAH PAG1 PAM PCOLCE2 PDE4D PDGFC PECR PELI3 PFKFB2 PFKP PIAS2 PLAC8 PLEKHG1 PLP2 POR PRKCE PRL PRNP PRUNE2 PTX3 PUDP PXYLP1 RAB32 RGL4 RHOU RNF7 RPH3A S1PR1 SAMSN1 SDHAF3 SEL1L3 SEMA4C SGMS2 SGSH SLC25A12 SLC25A40 SLC26A11 SLC26A8 SMARCD3 SMN1 SMPDL3A SNX3 SPTSSA ST6GALNAC3 STOM SUSD1 TBC1D8 TCN1 TDRD9 TLR5 TMEM119 TMEM169 TNIP1 TP53I3 TPK1 TPST1 TRPS1 TSPO TYW5 UGCG UPP1 VNN1 VSTM1 VWA5A VWA8 WDSUB1 ZDHHC19 ZDHHC20 ZNF608
